Paper: PMC8851918
Gene lists read by software from the paper's tables and supplementary files (Rummagene). Names were converted to human gene symbols, whatever the organism studied; row order is not kept.

Column: Table_3.xlsx-Sheet1-Predicted_Targets_TargetScan
Caption: Click here for additional data file
Genes (94): ABCA13 ACSBG2 ADGRG2 ALPG ALPP ARK2N C14orf180 C18orf21 C1QTNF9 C6orf15 CAPN11 CASP14 CDCA4 CLCA4 CLCNKA CLEC4M CPLX3 DCAF12L2 DDX4 DDX42 DDX46 DDX49 DKK1 DMBX1 ENAM EREG FABP7 FADS6 FCGBP FEZF1 FUCA1 GALNTL6 GARIN1B GJB4 GPALPP1 GPR62 GPR63 GPR65 GPR68 GRAPL GRIA1 GUCA1B H2BC15 H3C10 HEPACAM HMGA2 HOXA11 HOXA13 HRH3 HSF5 KCNA1 KCNB1 KCTD4 KHDRBS2 KRT16 LEP LEPR LEPROT LEPROTL1 LILRA1 LPAR1 MTDH MYOZ2 NHERF1 NHERF2 NKX2-1 NMUR1 NOTCH2 NPY2R NR2E1 OR10H1 OTC P3H1 P3H3 PDE6H PLA2G4D PNMA3 PXT1 RAET1L RGS20 RHAG S100PBP SACK1A SCGB2A1 SH3GL3 SLC4A10 SLCO1B3 SMARCA4 TMPRSS7 TPH1 VGLL1 VSTM2A WNT9B ZIC2

Column: Table_5.xlsx-Sheet2-mir-1301
Caption: Click here for additional data file
Genes (430): A4GNT AAK1 ABCF2 ABCG1 ABR ACIN1 ACSL3 ACTR1B ACVR2B ADAM21 ADCYAP1 AGAP2 AMER3 AMOT ANK2 ANK3 ANKRD30A ANKRD34C ANKRD55 ANXA5 AP1S3 APBB2 APOD ARID1A ARIH2 ARL5A ARMC2 ATG14 ATG4D ATP13A3 ATP1B3 ATP2A2 ATP2B1 ATP8A1 ATXN1L B3GAT1 BACH2 BCAT1 BCAT2 BCL9 BLMH BPIFB2 BRWD1 BTBD9 BTRC C17orf58 C1QTNF9 C2orf66 C2orf69 C4orf33 C6orf62 CABLES1 CACYBP CADM4 CALHM2 CARD10 CBR1 CCDC152 CD109 CD46 CD84 CD93 CDCP2 CDK13 CDK5RAP1 CDK6 CDKN1B CECR2 CEP19 CEP55 CHIC1 CHLSN CHN1 CHRDL1 CHST3 CLASP2 CLCN4 CLRN1 CNTLN CNTNAP2 COL12A1 COL14A1 CPEB3 CRELD2 CSMD1 CSNK1G3 CSPG4 CUL4A CYB5B CYTH4 DCC DCLK1 DCX DDX3Y DDX47 DGCR6L DHRSX DLG2 DNAJB11 DNAJC27 DNMT3B DPP10 DST DUSP28 EIF3J ELAC2 ELF3 ELMOD1 ENTREP3 EPS15L1 EVA1B EXOC3 EYA3 EZH2 FAM219B FBXO11 FBXO34 FGD4 FGF1 FHIP2A FKTN FNDC5 FOXG1 FOXK2 FOXP1 FOXP4 FRAT1 FRMD4B FUT9 G3BP2 GALNT7 GDE1 GDI2 GPN3 GPR15LG GPR55 GRIN2A GRM7 GXYLT1 HBS1L HCN1 HECW1 HIPK3 HMBOX1 HOPX HOXC4 HRAS HRK HS3ST3A1 HS6ST3 HSPA12A IDE IGDCC4 IL7 IMPA1 IMPDH1 INPP5A INPP5E INSR ISM2 JKAMP KCNAB1 KCNN3 KHK KIAA0040 KIAA1549 KIF21B KIF23 KIF5A KIFAP3 KIR2DL1 KIR2DL3 KIR2DL4 KIR3DL1 KIR3DL2 KLF12 KLF7 KLHL1 KLHL2 KLHL28 KLHL31 KLRD1 KMT2A KMT2C KMT2D KPNA3 LDLRAD2 LGALS8 LILRB2 LIMA1 LIN28B LIN7A LIN7C LIPA LMNB1 LONRF2 LRRC73 LUC7L LYPD1 MACROD2 MAP2 MAP3K4 MAP4K4 MAPK10 MAPKBP1 MARCKSL1 MBNL1 MCTP2 MECP2 MED26 MEPCE MICA MKRN2 MLIP MSANTD3 MTF2 MTPN MUC17 MYBL1 MYO18A MYO5C NAA60 NBL1 NBN NDRG3 NEGR1 NFIB NFIC NHS NOL4 NOL6 NOL9 NPPA NPTXR NPY1R NR2C2 NR4A3 NRAS NT5C2 NTM OGFOD3 OSBPL6 PABPC1L PADI4 PAIP1 PAPPA PAQR3 PAQR5 PARVA PDE11A PDE4D PDIA3 PDIK1L PEG10 PELO PERP PGM5 PHACTR3 PHF13 PHF19 PHF20 PHF20L1 PHYHIPL PIF1 PIK3R1 PINX1 PLA2G4A PLAG1 PLEKHA7 PLEKHF2 PLEKHM3 PLG PLXNA4 PMEPA1 PNPLA4 POLR2J2 POLR3H POU2F1 PPARGC1B PPIP5K2 PPP1R16B PRDM2 PROX1 PRRC2B PRRT4 PSD3 PSMF1 PTPN1 PTPN14 RAB1A RAD1 RAD9A RANBP10 RBM15B RBMXL1 RCOR3 RELL1 REST RFX1 RGS4 RHOA RICTOR RIMBP2 RNF222 RNF38 RNGTT RNLS ROR1 RPL28 RPS6KB1 RSAD2 RSBN1 RUMY1 RUMY2 RUMY3 RUMY4 SATB2 SBNO1 SCAMP2 SCN8A SETBP1 SH3BP4 SH3GL3 SH3TC2 SHOX2 SIRPB2 SIX4 SKIC8 SKIL SLAIN2 SLC10A7 SLC20A2 SLC25A12 SLC2A13 SLC33A1 SLC39A11 SLC45A4 SLC7A6 SLC9A9 SLCO3A1 SLITRK4 SMG1 SMS SNAPIN SNRNP48 SNX2 SNX27 SPN SPRED2 SPRY3 SRP19 SRR SRSF11 SRXN1 STAMBPL1 STAT3 STK38L STON2 STXBP5 SUCO SULT1E1 SV2C SYT11 SYT14 TAF5L TAGLN2 TBC1D21 TBL1XR1 TCF19 TCF4 TCP11X2 TEDDM1 TESK2 TEX2 TFDP2 TMEM132B TMEM150A TMEM161B TMEM200B TMEM45A TMEM47 TMF1 TMTC2 TNFRSF21 TNPO3 TNRC6B TOX TPD52 TPO TRIAP1 TRIM38 TRIM4 TRIM71 TRIO TRUB1 TSC22D3 TSHZ1 TSHZ3 TSPAN11 TSTD2 TTLL12 TUBB4A TXLNA UBE2G1 UBQLN3 UBR7 UHMK1 UNC119B URM1 USP15 USP31 USP35 USP36 UVRAG VGLL3 WAC YAF2 ZBTB14 ZBTB18 ZDHHC3 ZDHHC9 ZFPM2 ZHX1 ZMYND11 ZNF333 ZNF337 ZNF346 ZNF586 ZNF81 ZNF827

Column: Table_5.xlsx-Sheet2-mir-3655
Caption: Click here for additional data file
Genes (48): ANKRD10 ANTXR2 BPTF CA3 CARS2 CBFA2T2 CCDC178 CDH12 CDK6 CLEC2D CMYA5 CNOT7 COTL1 DSC2 EDNRA ELAVL2 EYA4 FNDC5 GABRP GADD45B GPSM2 GSDMC IFNA8 ILDR2 MBD6 MEF2C NME7 NUP210L PEG10 PIK3C2A PLXDC2 PMPCB PPP1R12B RAPGEF4 RSPO3 SASH1 SETD5 SIGLECL1 SOCS2 SOX2 THUMPD1 TIAM1 TSGA13 TTPAL USP32 USP6 WEE1 ZNF28

Column: Table_5.xlsx-Sheet2-mir-934
Caption: Click here for additional data file
Genes (195): ABCA10 ACOT11 ACSL4 ADAM2 ADCYAP1 ADNP ADRA1D AGFG1 AMELY APBB2 ARFGEF2 ARHGEF38 ATF6 ATP6V1C1 ATXN10 AZGP1 BCAT1 BCLAF1 BOD1 BTC BTN3A1 BTN3A3 BTNL8 C11orf87 C1orf174 CAMK4 CCL28 CCSER1 CHRND CLEC5A CNTLN CUL3 CX3CR1 CYP1B1 CYP4F3 CYTIP DCLK1 DCP2 DCUN1D1 DDX6 DKK1 DPY19L2 DR1 EAF1 ECHDC1 EFR3B EIF5 ELAVL4 ELOVL2 EML1 EMP2 ENAM EPB41L1 ESR1 F11R FAM110C FAM114A2 FAM161B FAM167A FAM217B FRMD4A FZD2 GAD2 GCM1 GDAP1L1 GGNBP2 GLRA3 GNE GOLT1B GON4L GPHN GSR HIPK3 HMGA2 HNRNPA2B1 IKBIP IKZF4 IMPG1 INPP5F KANSL1 KCNK10 KMT2C KNSTRN KPNA1 LCMT2 LEPR LIF LMO4 LRRN1 LRRN3 MBP MCTP2 MED12L MPZL1 MSI2 MSL3 MXI1 MYPN N4BP2 N4BP2L1 NEO1 NETO1 NFKBIZ NPL NRP2 OSBPL2 OXR1 PAQR3 PARVA PDC PDE11A PDGFC PDZD4 PIAS1 PICALM PLAA PLEKHA1 PLEKHG2 PPEF2 PRP4K PRUNE2 PSD3 PTGFR PTPN11 RAB3B RBM19 RBM33 RBMS1 RCOR3 RNF150 RPRD2 RPS6KA6 RRAGC RUNX1T1 RXFP1 SAMD4A SART3 SCG3 SEC61A2 SEMA4D SESTD1 SETX SFTPB SHC1 SKI SKP1 SLA2 SLC16A1 SLC17A8 SLC1A2 SLC35B4 SLC35F1 SLC35F2 SLC39A10 SLIT2 SNCAIP SPATA6 SPCS3 SPIN1 SPIN2A SPIN2B SPOCK3 STIL SYNCRIP SYNJ2BP SYT1 TAF8 TENM2 TET1 TFCP2L1 TFEC THSD7B TMEM215 TRDMT1 TRIM2 TRIM33 TRIM42 TSFM TTC14 TXNRD3 UBE2E1 UFM1 USP3 WAC ZBTB14 ZFP36 ZFP62 ZNF154 ZNF217 ZNF268 ZNF326 ZNF655 ZNF660 ZNF704 ZNF84

Column: Table_5.xlsx-Sheet2-mir-4444-2
Caption: Click here for additional data file
Genes (24): ACAD11 ALDH2 ANKRD55 CRYBG3 CSNK2A1 DIRAS2 E2F1 ENPP4 FAM76B NRM OSBPL2 POLR2J PPIG QKI SLC12A3 SLC15A1 SPOCK1 STC2 STK4 TAF11 VAV2 VPS26A XPO1 ZFP36L2
